Gene lists read by software from the paper's tables and supplementary files (Rummagene). Names were converted to human gene symbols, whatever the organism studied; row order is not kept.

Genes (32): ACP3, ACTA2, ADAMTS1, AGRN, ANPEP, AOC1, BASP1, C3, CD177, CKB, CPE, CRISPLD2, DPP4, FCGBP, FOLH1, FSTL1, GGT1, GP2, HEXB, IL6ST, KLK3, LGMN, LTF, MME, MSMB, PRSS8, RAB3B, RNASET2, SORD, TGM4, TIMP1, TMPRSS2
Column: ao2c05487_si_001.xlsx-Table_S1-Gene
Caption: ao2c05487_si_001.xlsx

Genes (1560): A1BG, A2M, AARS1, ABCB1, ABHD14B, ABI3BP, ACAN, ACAT2, ACE, ACE2, ACLY, ACO1, ACO2, ACP1, ACP2, ACP3, ACTN1, ACTN4, ACTR2, ACTR3, ACVR1, ACVR1B, ACY1, ADAM10, ADAM15, ADAM9, ADAMDEC1, ADAMTS1, ADAMTS2, ADAMTSL2, ADAMTSL4, ADARB1, ADGRF5, ADGRG1, ADGRG2, ADGRG6, ADGRL1, ADGRL2, ADGRL3, ADGRL4, ADH5, ADIPOQ, ADIRF, ADM, ADSS2, AEBP1, AFM, AGA, AGER, AGL, AGRN, AGT, AHCY, AHNAK, AHSG, AIFM1, AKAP12, AKR1A1, AKR1B1, AKR7A2, ALAD, ALCAM, ALDH1A1, ALDH1A3, ALDH1L1, ALDH2, ALDH4A1, ALDH6A1, ALDH7A1, ALDH9A1, ALDOA, ALDOB, ALDOC, ALOX15B, ALPI, AMBP, AMPH, AMY2A, ANG, ANGPTL2, ANPEP, ANTXR1, ANXA1, ANXA10, ANXA11, ANXA2, ANXA3, ANXA4, ANXA6, ANXA7, AOC1, APCS, APEH, APLP2, APMAP, APOA1, APOA2, APOA4, APOB, APOC2, APOC3, APOD, APOE, APOH, APOL1, APOM, APP, APPL2, APRT, AQP1, AQP2, ARF4, ARF6, ARFIP1, ARHGDIA, ARHGEF10L, ARL1, ARL15, ARL3, ARL8A, ARMH4, ARPC1A, ARPC4, ARRB1, ARRDC1, ARSA, ARSB, ARSF, ART3, ASAH1, ASGR1, ASL, ASPA, ASS1, ATP1A1, ATP1B1, ATP5F1A, ATP5F1B, ATP6AP1, ATP6AP2, ATP6V0A1, ATP6V0D1, ATP6V1A, ATP6V1B2, ATP6V1C1, ATP6V1F, ATP6V1G1, ATP6V1H, ATP8A1, ATP9A, ATRN, AXL, AZGP1, AZU1, B3GNT2, BAG3, BAIAP2, BAIAP2L1, BARD1, BASP1, BBOX1, BCAM, BCAN, BCAS1, BDH2, BGN, BHMT, BHMT2, BIN1, BKGD, BLVRB, BMPR2, BOLA2, BPI, BPIFB1, BROX, BSG, BST1, BST2, BTD, BTG3, BTLA, C1QC, C1QTNF5, C1R, C1RL, C1S, C1orf116, C1orf159, C2, C3, C4A, C4BPB, C5orf15, C6, C7, C8A, C8B, C8G, C9, CACNA2D1, CACYBP, CADM1, CADM2, CADM3, CADM4, CALB1, CALCA, CALD1, CALM1, CALML3, CALR, CAMP, CAND1, CANT1, CANX, CAP1, CAPG, CAPN1, CAPN7, CAPNS1, CAPS, CAPZA1, CAPZB, CASP14, CAST, CBR1, CCN1, CCN2, CCN5, CCS, CCT3, CCT4, CCT5, CCT6A, CCT7, CCT8, CD109, CD14, CD151, CD163, CD177, CD209, CD248, CD27, CD276, CD2AP, CD300A, CD300E, CD300LF, CD300LG, CD320, CD33, CD38, CD40, CD44, CD47, CD55, CD58, CD59, CD5L, CD63, CD74, CD81, CD84, CD9, CD93, CD99L2, CDC42, CDH1, CDH11, CDH13, CDH15, CDH16, CDH17, CDH19, CDH2, CDH20, CDH3, CDH5, CDH6, CDHR2, CDHR5, CDSN, CEACAM6, CEACAM8, CEL, CES2, CETP, CFB, CFD, CFH, CFHR1, CFHR2, CFHR4, CFI, CFL1, CFP, CHGA, CHGB, CHI3L1, CHIT1, CHL1, CHMP1A, CHMP1B, CHMP2A, CHMP2B, CHMP4A, CHMP4B, CHMP5, CHMP6, CHODL, CIB1, CILP, CILP2, CKB, CLEC14A, CLEC3B, CLEC5A, CLEC7A, CLIC1, CLMP, CLN5, CLSTN1, CLTRN, CLU, CMBL, CMPK1, CNDP1, CNDP2, CNP, CNTFR, CNTN1, CNTNAP2, COCH, COL12A1, COL14A1, COL15A1, COL17A1, COL18A1, COL1A1, COL1A2, COL28A1, COL3A1, COL4A2, COL5A3, COL6A1, COL6A2, COL6A3, COL7A1, COLEC12, COMP, COMT, COPA, COPB2, CORO1B, CORO1C, COTL1, CP, CPB1, CPB2, CPE, CPM, CPN2, CPNE3, CPPED1, CPQ, CPT1A, CPVL, CPXM2, CPZ, CR1, CRABP2, CRB2, CRB3, CREG1, CRIM1, CRISP3, CRISPLD1, CRISPLD2, CRYAB, CRYL1, CRYM, CRYZ, CSE1L, CSF1, CSPG4, CSPG5, CST3, CST4, CST6, CSTA, CSTB, CTBS, CTHRC1, CTSA, CTSB, CTSC, CTSF, CTSH, CTSL, CTSO, CTSS, CTSZ, CTTN, CUBN, CUTA, CXCL12, CXCL16, CYSTM1, CZIB, DAB2, DAG1, DARS1, DBI, DBN1, DBNL, DCD, DCHS1, DCN, DCTN1, DCTN2, DCXR, DDAH1, DDAH2, DDC, DDI2, DDR1, DDR2, DECR1, DEFB1, DHRS11, DHX9, DKK3, DLK1, DLK2, DLST, DMBT1, DMKN, DNASE1, DNASE2, DNER, DOP1B, DPEP1, DPP3, DPP4, DPP7, DPT, DSC2, DSG1, DSG2, DSP, DSTN, DYNC1H1, ECM1, EDA2R, EDNRB, EEF1G, EEF2, EFCAB14, EFEMP1, EFEMP2, EFNA1, EFNB1, EHD1, EHD4, EIF2S3, EIF4G3, EIF5A, EIF6, ELANE, EMILIN1, EML2, ENDOD1, ENG, ENO1, ENPEP, ENPP2, ENPP6, ENPP7, EPCAM, EPDR1, EPHA1, EPHA4, EPHA7, EPHB2, EPHB3, EPHB4, EPHB6, EPHX2, EPS8, EPS8L1, EPS8L2, ERAP1, ERGIC1, ERP29, ERP44, ESAM, ESD, EZR, F10, F11, F11R, F12, F2, F5, F9, FABP1, FABP5, FAH, FAM151A, FAM174A, FAM177A1, FAM3B, FAM3C, FASN, FAT4, FBLN1, FBLN2, FBLN5, FBLN7, FBN1, FBP1, FBP2, FCAMR, FCER2, FCGBP, FCGR3A, FCRL1, FDPS, FDX1, FGA, FGB, FGFBP2, FGFR2, FGG, FGL1, FGL2, FKBP1A, FKBP4, FLG, FLG2, FLNA, FLNB, FLNC, FLOT2, FMOD, FN1, FOLH1, FOLR1, FOLR2, FREM2, FRK, FRRS1, FSHB, FSTL1, FTCD, FTH1, FTL, FUCA1, FUCA2, FURIN, FXYD2, FZD4, FZD8, FZD9, G6PD, GAA, GALC, GALE, GALK1, GALM, GALNS, GALNT18, GALNT2, GALNT7, GALT, GANAB, GAPDH, GAS1, GAS6, GASK1B, GBE1, GC, GCHFR, GCSH, GDF10, GDF15, GDI1, GDI2, GFPT1, GFRA1, GGACT, GGCT, GGH, GGT1, GGT6, GHITM, GINM1, GLA, GLB1, GLG1, GLIPR2, GLO1, GLOD4, GLRX, GLUD1, GM2A, GMDS, GMFB, GMFG, GMPPA, GMPPB, GMPR, GNA11, GNA13, GNAI1, GNAI2, GNAI3, GNAQ, GNAS, GNB1, GNB2, GNG12, GNG5, GNG7, GNPDA1, GNPTG, GNS, GOLIM4, GOLM1, GOT1, GP1BA, GP1BB, GP2, GP6, GPC1, GPC3, GPC4, GPD1L, GPI, GPLD1, GPNMB, GPR180, GPRC5A, GPRC5B, GPRC5C, GPT, GPX3, GPX4, GRB2, GRHPR, GRN, GSR, GSS, GSTA2, GSTM3, GSTO1, GSTT1, GUCA2A, GUCA2B, GUSB, H4C1, HAAO, HADH, HAVCR2, HBD, HBEGF, HEBP1, HEBP2, HEG1, HEXA, HEXB, HGFAC, HINT1, HINT3, HJV, HLA-A, HLA-B, HLA-C, HLA-DQB1, HLA-DRA, HMCN1, HMCN2, HNRNPA3, HNRNPD, HNRNPK, HP, HPD, HPN, HPRT1, HPX, HRG, HRNR, HS6ST2, HSP90AA1, HSP90AB1, HSP90B1, HSPA1A, HSPA2, HSPA4, HSPA5, HSPA8, HSPA9, HSPB1, HSPD1, HSPG2, HSPH1, HTRA1, HTRA3, HYAL1, HYOU1, ICAM1, ICAM2, ICAM3, ICOSLG, IDH1, IDH2, IDS, IFNAR1, IFNAR2, IFT25, IFT56, IGF2R, IGFALS, IGFBP1, IGFBP2, IGFBP3, IGFBP4, IGFBP5, IGFBP6, IGFBP7, IGFLR1, IGLL5, IGSF8, IL10RB, IL18, IL18BP, IL1R1, IL1R2, IL1RAP, IL2RA, IL2RB, IL6ST, IMPA1, IMPDH2, INAFM1, INAFM2, INHBB, IQGAP1, ISLR, IST1, ITFG1, ITGAM, ITGAV, ITGB1, ITGB2, ITIH1, ITIH2, ITIH3, ITIH4, ITLN1, ITM2B, IVL, JAG1, JAM3, JCHAIN, KAZALD1, KCTD12, KHK, KHSRP, KIAA0319L, KIF12, KIF13B, KIF5B, KIF5C, KIRREL1, KIT, KITLG, KLC4, KLK1, KLK11, KLK2, KLK3, KLKB1, KNG1, KRAS, KRT1, KRT13, KRT14, KRT16, KRT17, KRT18, KRT19, KRT4, KRT5, KRT6A, KRT7, KRT8, L1CAM, LAIR1, LAMA2, LAMA4, LAMA5, LAMB1, LAMB2, LAMC1, LAMP1, LAMP2, LANCL1, LAP3, LASP1, LAYN, LBP, LCAT, LCMT1, LCN1, LCN2, LCP1, LDHA, LDHB, LDLR, LEAP2, LGALS1, LGALS3, LGALS3BP, LGMN, LIFR, LILRA5, LILRA6, LILRB4, LITAF, LMAN2, LNPEP, LOXL1, LPA, LPL, LPP, LRG1, LRP1, LRP2, LRP3, LRRC15, LRRC40, LRRC47, LRRN4, LSAMP, LSM3, LSR, LTA4H, LTBP1, LTBP2, LTBP3, LTBP4, LUM, LXN, LY6D, LY6H, LYNX1, LYPD2, LYPD3, LYVE1, MADCAM1, MAL2, MAN1A1, MAN2A1, MAN2B1, MAN2B2, MANBA, MANSC1, MAPK1, MARCKS, MARCKSL1, MASP1, MASP2, MAT2A, MATN4, MCAM, MCTS1, MDH1, MDH2, MDK, MEGF8, MEGF9, MELTF, MEP1A, MEPE, MFGE8, MGAM, MGAT5, MGP, MIA2, MIA3, MIEN1, MITD1, MLEC, MLPH, MME, MMP2, MMP7, MMP9, MMRN1, MMRN2, MOCS2, MOG, MPO, MPST, MPZL1, MPZL2, MRC1, MRGPRF, MSLN, MSMB, MSN, MT-CO2, MT1F, MT1H, MTAP, MTHFD1, MTPN, MUC1, MUC20, MUC5B, MUC6, MUCL1, MVB12A, MVB12B, MVP, MXRA8, MYDGF, MYH9, MYL6, MYLK, MYO1C, MYO1D, MYO5C, MYO6, MYOC, MYOF, NAAA, NACA, NAGA, NAGK, NAGLU, NAGPA, NAMPT, NANS, NAP1L4, NAPA, NAPRT, NAPSA, NARS1, NBL1, NCAM1, NCMAP, NCR3LG1, NCSTN, NDRG1, NECTIN1, NECTIN2, NECTIN3, NECTIN4, NEGR1, NENF, NEO1, NEU1, NGFR, NHERF1, NHERF2, NHLRC3, NIBAN1, NIBAN2, NID1, NIT1, NIT2, NME1, NOTCH1, NOTCH2, NOTCH3, NPC2, NPDC1, NPEPPS, NPHS2, NPNT, NPR3, NPTN, NRCAM, NRXN1, NRXN3, NSF, NSFL1C, NT5E, NTM, NTRK2, NUBP1, NUCB1, NUDT1, NUDT4, NUDT5, NUTF2, OAF, OAS2, OGFOD3, OGN, OIT3, OLFM4, OLR1, OMD, OPCML, ORM1, ORM2, OSCAR, P2RX4, P4HB, PA2G4, PABPC1, PACSIN2, PACSIN3, PAFAH1B1, PAH, PAICS, PALS1, PAM, PAPPA2, PARK7, PAXX, PBLD, PCBD1, PCBP1, PCDH1, PCDH12, PCDH7, PCDH9, PCDHA3, PCDHB5, PCDHGC3, PCK1, PCK2, PCMT1, PCOLCE, PCOLCE2, PCSK1N, PCYT2, PDCD1LG2, PDCD6, PDCD6IP, PDGFA, PDGFRA, PDGFRB, PDIA3, PDLIM5, PDZK1, PEBP1, PEBP4, PECAM1, PEPD, PFKM, PFN1, PFN2, PGAM1, PGC, PGD, PGK1, PGLS, PGLYRP1, PGLYRP2, PGM1, PGM2, PGRMC1, PHGDH, PHPT1, PHYHD1, PI15, PI16, PI3, PIGR, PIK3IP1, PIP, PITHD1, PKM, PLA2G15, PLA2G2A, PLAT, PLAU, PLAUR, PLBD1, PLBD2, PLD3, PLEC, PLEKHB2, PLG, PLIN3, PLOD1, PLOD3, PLS1, PLS3, PLSCR1, PLXDC1, PLXDC2, PLXNB2, PMM2, PNP, PNPO, PODN, PODXL, PODXL2, POMC, PON1, PPIB, PPIC, PPL, PPME1, PPP1CB, PPP1R7, PPP2R1A, PPT1, PRCP, PRDX2, PRDX4, PRDX5, PRDX6, PRG2, PRG3, PRG4, PRKAR2A, PRKCSH, PRND, PRNP, PROCR, PROM1, PROM2, PROS1, PROZ, PRSS2, PRSS23, PRSS8, PSAP, PSAT1, PSCA, PSMA1, PSMA2, PSMA3, PSMA4, PSMA5, PSMA6, PSMA7, PSMB1, PSMB2, PSMB5, PSMB6, PSMC2, PSMC3, PSMD13, PSMD14, PSMD3, PSME1, PSPH, PTGDS, PTGER3, PTGR1, PTK7, PTMA, PTPN18, PTPRD, PTPRF, PTPRG, PTPRJ, PTPRM, PTPRN, PTPRS, PVR, PVRIG, PXDN, PYGB, PYGL, QDPR, QPCT, QPRT, QSOX1, RAB10, RAB13, RAB14, RAB18, RAB1A, RAB1B, RAB21, RAB23, RAB25, RAB27A, RAB27B, RAB29, RAB2A, RAB35, RAB3B, RAB3D, RAB43, RAB4A, RAB5C, RAB7A, RAB8B, RAB9A, RABGGTA, RABL3, RAC1, RACK1, RALA, RALB, RAN, RAP1A, RAP1B, RARRES1, RARRES2, RCN3, RDX, RECK, REG1A, RELT, RENBP, RETN, RHOA, RHOC, RIDA, RNASE1, RNASE2, RNASE3, RNASE4, RNASE6, RNASET2, RNF13, RNF167, RNH1, RNPEP, RO60, ROBO4, ROR1, ROR2, RP2, RPL12, RPL13, RPL22, RPL23A, RPS12, RPS13, RPS14, RPS16, RPS18, RPS20, RPS28, RPS3, RPS3A, RPS8, RPSA, RRAS, RTCB, RTN4R, RTN4RL2, RUVBL2, RYK, S100A11, S100A6, S100A7, S100A8, S100A9, S100P, SAMM50, SCAMP2, SCARA5, SCARB2, SCARF1, SCIN, SCNN1G, SCPEP1, SCRN1, SCUBE1, SCUBE2, SDC1, SDC2, SDC4, SDCBP, SDF4, SDK1, SEC14L2, SEC31A, SECTM1, SELENBP1, SELENOP, SELL, SEMA3C, SEMA4B, SEMA5A, SEMA7A, SEMG1, SEMG2, SEPHS2, SERINC5, SERPINA1, SERPINA3, SERPINA4, SERPINA5, SERPINA6, SERPINA7, SERPINB1, SERPINB3, SERPINB4, SERPINB6, SERPIND1, SERPINF1, SERPINF2, SERPING1, SERPINI1, SEZ6L2, SFN, SFRP1, SFRP4, SGSH, SH3BGRL, SH3BGRL3, SHISA2, SHISA5, SHISA6, SHISA7, SHMT1, SIAE, SIRPA, SIRPB1, SKP1, SLC12A1, SLC12A2, SLC12A3, SLC22A2, SLC22A23, SLC23A1, SLC25A3, SLC28A1, SLC2A5, SLC31A1, SLC38A10, SLC3A1, SLC3A2, SLC44A2, SLC44A4, SLC5A1, SLC5A12, SLC5A2, SLC6A19, SLIT1, SLIT3, SLITRK1, SLK, SLPI, SLURP1, SMIM24, SMIM5, SMO, SMPDL3A, SMPDL3B, SNAP23, SNCG, SNED1, SNF8, SNX12, SNX3, SOD3, SORD, SORL1, SORT1, SPARC, SPARCL1, SPINK1, SPINK5, SPINT1, SPINT2, SPOCK1, SPOCK2, SPOCK3, SPP1, SPRING1, SPRR1A, SPRR1B, SPRR3, SPTAN1, SRC, SRI, SRPX, ST14, ST3GAL6, ST6GAL1, ST6GAL2, STAB1, STAB2, STAMBP, STARD10, STAT3, STC1, STEAP2, STEAP4, STIP1, STOM, STX7, STXBP1, STXBP2, SULF2, SULT2B1, SUSD1, SUSD2, SUSD5, SYPL1, SYT7, SYTL1, SYTL4, TACSTD2, TAGLN2, TALDO1, TAMALIN, TARS1, TBC1D10A, TBCA, TBCB, TC2N, TCN2, TCP1, TFF1, TFF2, TFF3, TFPI, TFRC, TGFBI, TGFBR2, TGM2, TGM4, TGOLN2, THAP4, THBD, THBS1, THBS2, THBS4, THSD4, THY1, TIMP1, TIMP2, TINAGL1, TKFC, TKT, TLN1, TM4SF1, TMBIM1, TMC4, TMED3, TMEFF2, TMEM106B, TMEM109, TMEM132A, TMEM192, TMEM198, TMEM25, TMPRSS2, TMSB4X, TNC, TNFRSF10C, TNFRSF12A, TNFRSF14, TNFRSF19, TNFRSF1A, TNFRSF1B, TNR, TNRC18, TNS1, TNXB, TOLLIP, TOM1L1, TOM1L2, TPI1, TPP1, TPT1, TRAPPC3, TRHDE, TSG101, TSN, TSPAN1, TSPAN6, TSPAN8, TSTD1, TTC38, TTLL12, TTN, TTR, TUBA4A, TUBB, TUBB4B, TWF1, TWSG1, TXNDC17, TXNDC5, TXNL1, TYMP, TYRO3, TYRP1, UBA1, UBA6, UBE2V1, UBL7, UCHL1, UCHL3, UCHL5, UGDH, UGP2, UMOD, UNKL, UPK1A, UPK2, USP14, USP5, USP7, VAMP3, VAMP8, VASN, VAT1, VCAM1, VCAN, VCL, VCP, VDAC1, VDAC2, VEGFA, VGF, VIL1, VIM, VMO1, VNN1, VPS28, VPS29, VPS35, VPS37C, VPS37D, VPS4A, VPS4B, VSIG2, VSIG4, VTA1, VTN, VWF, WDR1, WFDC2, WIPF2, XPNPEP1, XPNPEP2, XYLT1, XYLT2, YBX1, YIPF3, YKT6, YWHAB, YWHAE, YWHAG, YWHAH, YWHAQ, YWHAZ, ZFPL1, ZG16B, ZMPSTE24
Column: ao2c05487_si_001.xlsx-Table_S3-Genes
Caption: ao2c05487_si_001.xlsx

Paper: PMC9948177
